Paper: PMC9354612
Gene lists read by software from the paper's tables and supplementary files (Rummagene). Names were converted to human gene symbols, whatever the organism studied; row order is not kept.

Column: Table_1.xls-tmp-Row_names
Caption: compared to before treatment, namely APOBEC3A, LGALS17A, CXCL13, CXCL9, CALHM6, and IFNG (Figures 1A–C, **Supplementary Table 1**)  Click here for additional data file
Genes (92): ACAN AIM2 APOBEC3A APOBEC3G APOBEC3H ARHGEF15 B3GAT1 BATF2 BCL2A1 BCL2L14 BCL6B C19orf38 C1QA C1QB C1orf115 C3orf70 CALHM6 CCR5 CD300LF CD300LG CD38 CD48 CD72 CD80 CLEC4D CLEC4E COL22A1 COL25A1 CTLA4 CXCL10 CXCL11 CXCL13 CXCL9 CXCR6 DLL4 DNAJC5B EBI3 EPSTI1 FASLG FBXO6 FCGR1A FCGR3A FCRL3 GALNT17 GBP5 GPR18 GZMB HAMP HK3 HLA-G HTRA4 ID1 IDO1 IFI6 IFNG IKZF3 IL12RB1 IL27 IL2RB JAKMIP1 KCND2 KLHDC7B LAG3 LILRB1 LINGO1 LTA MKI67 MMP9 NCF1 OAS1 OAS2 OASL P2RY6 PDCD1 PLA1A RTP4 SCIMP SCN4B SIGLEC7 SLA2 SLAMF7 SNX10 SOWAHD SP140 ST6GALNAC1 STAT1 TIMD4 TNFSF13B TNIP3 UBE2L6 VNN2 WSCD1

Column: Table_1.xls-tmp-SYMBOL
Caption: compared to before treatment, namely APOBEC3A, LGALS17A, CXCL13, CXCL9, CALHM6, and IFNG (Figures 1A–C, **Supplementary Table 1**)  Click here for additional data file
Genes (93): ACAN AIM2 APOBEC3A APOBEC3A_B APOBEC3G APOBEC3H ARHGEF15 B3GAT1 BATF2 BCL2A1 BCL2L14 BCL6B C19orf38 C1QA C1QB C1orf115 C3orf70 CALHM6 CCR5 CD300LF CD300LG CD38 CD48 CD72 CD80 CLEC4D CLEC4E COL22A1 COL25A1 CTLA4 CXCL10 CXCL11 CXCL13 CXCL9 CXCR6 DLL4 DNAJC5B EBI3 EPSTI1 FASLG FBXO6 FCGR1A FCGR3A FCRL3 GALNT17 GBP5 GPR18 GZMB HAMP HK3 HLA-G HTRA4 ID1 IDO1 IFI6 IFNG IKZF3 IL12RB1 IL27 IL2RB JAKMIP1 KCND2 KLHDC7B LAG3 LILRB1 LINGO1 LTA MKI67 MMP9 NCF1 OAS1 OAS2 OASL P2RY6 PDCD1 PLA1A RTP4 SCIMP SCN4B SIGLEC7 SLA2 SLAMF7 SNX10 SOWAHD SP140 ST6GALNAC1 STAT1 TIMD4 TNFSF13B TNIP3 UBE2L6 VNN2 WSCD1

Column: Table_5.xls-tmp-Row_names; Table_5.xls-tmp-SYMBOL
Caption: after MDT were LTF, HLA-V, GAL, FADS2, FOXL2BNB, SORD, MOGAT1 among others (Figures 3B–D, **Supplementary Table 5**)  Click here for additional data file
Genes (41): AADACL3 ALOX15B ANGPTL1 AWAT1 AWAT2 C14orf132 CAPN13 COL8A1 CRAT CXCL13 CYP11A1 CYP4F8 EPHB2 FADS2 FOXL2NB GAL GATD3 GLDC GUCY2C HGD HHATL HOXA11 LRRN3 LTF MOGAT1 NEFH NEXN OLAH PLA1A PM20D1 PON3 PTX3 SEC14L6 SLC27A2 SORD SP9 TGM2 TPPP UCHL1 UGT1A7 UPK1A

Column: Table_3.xls-tmp-Row_names
Caption: expression of CDH19, TMPRSS4, PAX3, FA2H, HLA-V, FABP7, and SERPINA11 was higher in MDT-R (**Supplementary Table 3**)  Click here for additional data file
Genes (242): ABCA13 ABCB5 ABI3 ACOX2 ACP2 ACP5 ACSM3 ACTA1 ADAMTS15 ADGRE1 ALAS2 ALDH1A2 ALOX15 AMDHD1 AOC1 APBB1IP ARL4D ARPC1B ARRB2 ATP6V1B1 B3GNT7 BCL7A BIRC7 BRI3 C16orf89 CA13 CA9 CALN1 CARD10 CASQ2 CCDC3 CCDC78 CD1E CD300A CD37 CDH19 CECR2 CFTR CORIN CRTAM CST6 CTSD CXCL8 CYP26B1 CYP2W1 CYP3A4 DEGS2 DERL3 DHCR7 DHDH DNAH17 DNAI4 DNASE2 DSCAML1 EDAR EGLN3 ELANE ELN EOMES EPHB2 EPN2 EVPLL FA2H FABP7 FASN FAXDC2 FCGR1A FLNC FOXC1 FPR1 FUT2 GNG7 GOLGA7B GPR183 GPSM2 GPT GSTO1 GZMB HAS3 HCAR2 HHATL HLA-A HLA-C HLA-DRB1 HMOX1 HOXA5 HOXA7 HOXA9 HOXB3 HOXB5 HOXB6 HOXB8 HOXC6 HOXC8 HRH1 HS3ST2 HSD17B14 IFI30 IFNG IGFL2 IGFL4 IGLL5 IKZF3 IRX6 ITGA10 ITGB4 JPH1 JPH2 KCNJ12 KIR3DL2 KLHL31 KLRG2 KRT4 L1TD1 LAMA5 LAMC2 LARGE2 LDB3 LGALS1 LILRA2 LILRA5 LILRA6 LILRB3 LRMDA LRP1B LRP5 LRRC2 LTA4H MACROD2 MAGEA11 MCF2L MCRIP2 MEI1 MET MID2 MMRN1 MPZL2 MST1R MTMR11 MYEOV MYH11 MYLK MYOCD MYORG MZB1 N4BP3 NKG7 NOTUM NTN1 NWD1 NXPH4 OTOA P2RX4 PAX3 PCDH1 PCP4 PDE3B PDZK1 PHYHIP PKD1L2 PLA2G15 PLA2G4C PLCD3 PLD3 PLEKHA7 PLXNB1 PLXNB3 PNLIPRP3 POU2F2 PRF1 PRG4 PRUNE2 PSG4 PTGDR2 PTPN7 RAB3B RASD2 REEP1 REEP6 RHOH RILPL2 RIMS4 RORC S100A9 SACK1A SACK1D SACK1G SAT1 SCUBE1 SDS SEMA3B SEMA3E SEMA6C SERPINA11 SEZ6L SGPP2 SH2D2A SH2D4A SHISA6 SIGLEC14 SKAP1 SLA SLC26A3 SLC6A17 SMIM3 SMS SOWAHB SOWAHD SP9 SPNS2 SPRR1A ST14 SYN2 TBL1Y TCN2 TIGIT TLCD4 TMC6 TMEM184A TMEM35A TMEM63C TMPRSS4 TNFRSF17 TNS4 TNXB TOX2 TP73 TREM2 TRPM2 TRPV6 TSLP TTLL7 TUBA1B TYROBP UCHL1 UPP1 WDR72 WFIKKN1 WNT9A ZNF365 ZNF404 ZP1

Column: Table_3.xls-tmp-SYMBOL
Caption: expression of CDH19, TMPRSS4, PAX3, FA2H, HLA-V, FABP7, and SERPINA11 was higher in MDT-R (**Supplementary Table 3**)  Click here for additional data file
Genes (245): ABCA13 ABCB5 ABI3 ACOX2 ACP2 ACP5 ACSM3 ACTA1 ADAMTS15 ADGRE1 ALAS2 ALDH1A2 ALOX15 AMDHD1 AOC1 APBB1IP ARL4D ARPC1B ARRB2 ATP6V1B1 B3GNT7 BCL7A BIRC7 BRI3 C16orf89 CA13 CA9 CALN1 CARD10 CASQ2 CCDC3 CCDC78 CD1E CD300A CD37 CDH19 CECR2 CFTR CORIN CRTAM CST6 CTSD CXCL8 CYP26B1 CYP2W1 CYP3A4 DEGS2 DERL3 DHCR7 DHDH DNAH17 DNAI4 DNASE2 DSCAML1 EDAR EGLN3 ELANE ELN EOMES EPHB2 EPN2 EVPLL FA2H FABP7 FASN FAXDC2 FCGR1A FLNC FOXC1 FPR1 FUT2 GNG7 GOLGA7B GPR183 GPSM2 GPT GSTO1 GZMB HAS3 HCAR2 HHATL HLA-A HLA-C HLA-DRB1 HMOX1 HOXA5 HOXA7 HOXA9 HOXB3 HOXB5 HOXB6 HOXB8 HOXC6 HOXC8 HRH1 HS3ST2 HSD17B14 IFI30 IFNG IGFL2 IGFL4 IGLL5 IKZF3 IRX6 ITGA10 ITGB4 JPH1 JPH2 KCNJ12 KIR3DL2 KLHL31 KLRG2 KRT4 L1TD1 LAMA5 LAMC2 LARGE2 LDB3 LGALS1 LILRA2 LILRA5 LILRA6 LILRB3 LOC102725035 LOC107987425 LOC107987462 LRMDA LRP1B LRP5 LRRC2 LTA4H MACROD2 MAGEA11 MCF2L MCRIP2 MEI1 MET MID2 MMRN1 MPZL2 MST1R MTMR11 MYEOV MYH11 MYLK MYOCD MYORG MZB1 N4BP3 NKG7 NOTUM NTN1 NWD1 NXPH4 OTOA P2RX4 PAX3 PCDH1 PCP4 PDE3B PDZK1 PHYHIP PKD1L2 PLA2G15 PLA2G4C PLCD3 PLD3 PLEKHA7 PLXNB1 PLXNB3 PNLIPRP3 POU2F2 PRF1 PRG4 PRUNE2 PSG4 PTGDR2 PTPN7 RAB3B RASD2 REEP1 REEP6 RHOH RILPL2 RIMS4 RORC S100A9 SACK1A SACK1D SACK1G SAT1 SCUBE1 SDS SEMA3B SEMA3E SEMA6C SERPINA11 SEZ6L SGPP2 SH2D2A SH2D4A SHISA6 SIGLEC14 SKAP1 SLA SLC26A3 SLC6A17 SMIM3 SMS SOWAHB SOWAHD SP9 SPNS2 SPRR1A ST14 SYN2 TBL1Y TCN2 TIGIT TLCD4 TMC6 TMEM184A TMEM35A TMEM63C TMPRSS4 TNFRSF17 TNS4 TNXB TOX2 TP73 TREM2 TRPM2 TRPV6 TSLP TTLL7 TUBA1B TYROBP UCHL1 UPP1 WDR72 WFIKKN1 WNT9A ZNF365 ZNF404 ZP1
